Paper: PMC2889900
Gene lists read by software from the paper's tables and supplementary files (Rummagene). Names were converted to human gene symbols, whatever the organism studied; row order is not kept.

Column: 1471-2164-11-276.nxml--Homo_sapiens
Caption: Previously **3**  The updated list of C2H2 zinc finger protein families that are resistant to expansion or deletion in Homo sapiens, Drosophila melanogaster, Caenorhabditis elegans and Daphnia pulex along with their accession numbersSAP61SAP62KIN17TF3AZNF207ZNF277ZFAM5ZFAM6ZFAM7
Genes (14): CTCF, CTCFL, EBF1, FTMT, JAZF1, PRDM13, RREB1, YY1, YY2, ZFP42, ZNF521, ZXDA, ZXDB, ZXDC

Column: 1471-2164-11-276.nxml--Family
Genes (5): KIN, SF3A2, SF3A3, ZNF207, ZNF277

Column: 1471-2164-11-276.nxml--Daphnia_pulex
Genes (8): KIN, SF3A2, SF3A3, ZMAT2, ZNF207, ZNF277, ZNF598, ZNF622
